Paper: PMC8421511
Source: Rummagene, which extracts columns of genes from supplementary tables. Genes are given as human symbols even where the study used another organism, and not in the table's order.

Column: 41598_2021_Article_97087.nxml--Gene
Caption: Taq (Takara Bio, Shiga, Japan). PCR was performed with specific primers listed in Table **1**  Primer sequences used for quantitative real-time PCRGAPDHCLEC7AClec4nSykSLC15A1SLC15A2SLC15A4SLC15A 3
Genes (5): CLEC7A, GAPDH, SLC15A1, SLC15A2, SLC15A4
